Paper: PMC8240593 (part 3 of 3)
Gene lists read by software from the paper's tables and supplementary files (Rummagene). Names were converted to human gene symbols, whatever the organism studied; row order is not kept.

Column: Table_1.xlsx-logfold_change_2-Unnamed_14
Genes (1115): ABCA13, ABCA7, ABCB9, ABCC3, ABHD3, ABLIM1, ABTB2, ACADS, ACBD7, ACER2, ACP6, ACSS1, ADA, ADAM12, ADAM19, ADAMTS15, ADAMTS17, ADAMTS9, ADD2, ADGRG1, ADGRG6, ADGRL3, ADGRV1, ADPRH, ADRA1B, AFDN, AFF2, AGPS, AIF1L, AIFM2, AKAP12, AKNAD1, ALDH1A3, ALDH2, ALDH5A1, ALX4, AMIGO1, AMIGO2, AMOT, ANK1, ANK3, ANKRD1, ANKRD33B, ANO3, ANO5, ANXA3, AOPEP, AP1S3, APBB1, APCDD1, APOBEC3G, APOOL, AQP1, AR, ARFGEF3, ARHGAP26, ARHGAP28, ARHGDIB, ARHGEF4, ARL4A, ARL4C, ARSD, ARSL, ARVCF, ASAH2B, ASB9, ASRGL1, ASS1, ATP13A2, ATP6AP2, ATP7A, ATP8B3, ATRNL1, AUTS2, B3GALNT1, B3GNT5, B3GNT7, BAG1, BCAM, BCAT1, BCL2L11, BEX1, BLACAT1, BMP2, BMP4, BMP6, BMS1, BOC, BRI3BP, BRWD3, BST2, BTG2, C11orf71, C1QL1, C1QTNF1, C1orf115, C1orf226, C6orf141, C9orf72, CA8, CAAP1, CABP4, CACHD1, CACNG4, CADM1, CADM4, CALB1, CALCRL, CARD6, CASZ1, CAV2, CAVIN2, CAVIN3, CCDC169, CCDC85C, CCDC88C, CCL2, CCNA1, CCNJL, CCNO, CCSER1, CD180, CD24, CD274, CD34, CD70, CD9, CDC42BPG, CDH12, CDH3, CDH4, CDH6, CDO1, CDON, CDS1, CELSR2, CEMIP2, CEND1, CEP20, CERS4, CFAP20DC, CFI, CGN, CGNL1, CHAC1, CHD7, CHDH, CHFR, CHM, CHST1, CHST11, CHST15, CHST6, CITED4, CKB, CLDN4, CLEC2B, CLMN, CLSTN2, CLU, CMPK2, CMTM8, CNKSR2, CNKSR3, CNN3, CNR1, CNTN1, COBL, COBLL1, COL11A1, COL14A1, COL17A1, COL18A1, COL25A1, COL4A3, COL4A4, COL4A6, COL7A1, COL9A3, COLGALT2, CORO2A, COX7B, CPA6, CPM, CPVL, CRACD, CREG2, CRYBG1, CRYZ, CSAG1, CSRP2, CST9, CTH, CTNND2, CTSV, CTSZ, CUBN, CX3CL1, CXADR, CXCL12, CXCL14, CXCL16, CXCR4, CXorf38, CYB5A, CYB5R2, CYBB, CYFIP2, CYP27A1, CYTH3, DACH1, DAPK2, DBNDD1, DCAF12L2, DCBLD1, DCLK1, DDIT4, DDIT4L, DDX60L, DENND1B, DENND2A, DENND2B, DENND2D, DENND5B, DEPTOR, DHCR24, DHFR, DHRS3, DIO2, DIP2B, DIRAS2, DIRAS3, DKK1, DLGAP1, DMRTA1, DMTN, DNAAF5, DNAH9, DPYSL3, DRAXIN, DRC9, DRD2, DSC2, DSG2, DSP, DYNC1I1, DYNLT3, DYSF, ECHDC2, EDIL3, EDN1, EDN2, EEIG1, EFEMP1, EFHD1, EFNB2, EFR3B, EGLN3, EHD4, EHF, EID3, EIF1AX, EIF2S3, EIF4E3, ELAPOR1, ELAVL2, ELF3, ELFN2, ELOVL2, ELOVL5, ELOVL6, EMC10, EML5, ENC1, ENHO, ENPP4, ENPP5, EPB41, EPB41L3, EPB41L5, EPHA2, EPHA3, EPHB2, EPHX4, EPSTI1, ERAP2, EVC2, EXOC6, EXPH5, EYA1, EYA4, EZR, F11R, F2RL1, FAAH, FABP7, FADS2, FAM124A, FAM149A, FAM169A, FAM221A, FAM222A, FAM241B, FAM43A, FAT3, FAXC, FBLN1, FBXO27, FBXO32, FCHSD1, FEZ1, FGD4, FGF10, FGF13, FGF9, FGFR2, FGFR3, FHDC1, FIBCD1, FIGNL1, FILIP1, FJX1, FKBP1B, FLG, FLI1, FMNL1, FOCAD, FOXA1, FOXC1, FOXF1, FOXO1, FOXS1, FRAS1, FREM2, FRK, FRMD3, FRMD4B, FRMD5, FRMPD4, FUNDC1, FUT1, FZD3, FZD6, GAB2, GAB3, GABRQ, GALC, GALM, GALNT13, GALNT17, GALNT6, GALNT7, GAP43, GATA6, GATM, GBP4, GBP5, GCA, GCH1, GDF5, GFOD1, GFRA1, GJB2, GKAP1, GLDC, GLI2, GLIPR2, GLIS3, GLRB, GLUL, GMPR, GOLM1, GOPC, GPC4, GPD2, GPI, GPM6A, GPM6B, GPR160, GPRC5B, GPX7, GRHL1, GRIK2, GRIK4, GRIP1, GRK3, GSAP, GSDMD, GSTM3, GSX2, H1-1, H1-3, H1-6, H2AC12, H2AC8, H2AJ, H2BC13, H2BC3, H3-7, H3C1, H3C11, H3C12, H3C3, H4C16, H4C4, H4C8, H4C9, HAP1, HAS3, HDAC9, HDHD3, HERC5, HERC6, HES1, HES6, HEY1, HHIPL1, HIVEP3, HKDC1, HMGB3, HMGN3, HNMT, HNRNPF, HORMAD1, HOXA11, HOXA5, HOXB13, HOXB2, HOXB3, HOXB6, HOXB7, HOXB8, HOXB9, HOXD10, HOXD11, HOXD4, HOXD8, HOXD9, HPSE, HRCT1, HRH2, HS3ST3A1, HS3ST5, HS6ST2, HSBP1L1, HSPA4L, HUNK, ICA1, IFFO2, IFI6, IFIH1, IFITM1, IFNLR1, IFT74, IGF1R, IGFBP2, IGSF3, IL13RA2, IL17RB, IL18, IL20RA, IL22RA1, IL31RA, ILDR2, INPP5F, INTS15, IPCEF1, IRF5, IRX1, ISYNA1, ITGA7, ITGB4, ITGB8, JAG1, JAKMIP3, JMJD8, JPH2, JUP, KANK1, KCNH2, KCNH5, KCNK1, KCNK13, KCNMB2, KCNMB3, KCNMB4, KCTD4, KHDRBS3, KHK, KIAA0040, KIAA1958, KIF21A, KIF26B, KIF5A, KIF5C, KLHDC7A, KLHL13, KLHL2, KLHL4, KLHL9, KRT15, KRT18, KRT7, KRT8, KRT80, KRT81, KRT85, KRT86, KSR1, KSR2, L1CAM, L3MBTL4, LACTB2, LAMA5, LANCL3, LAPTM5, LDLRAD4, LDLRAP1, LDOC1, LEMD1, LFNG, LGALS3BP, LGALS8, LGR4, LGR6, LIMCH1, LINGO2, LIPG, LLGL2, LONRF2, LONRF3, LOXL4, LPAR4, LPCAT2, LPL, LRAT, LRATD2, LRCH2, LRIG1, LRP5, LRRC2, LRRC4, LRRC4C, LRRC8B, LRRC8D, LSAMP, LURAP1L, LYN, LYPD1, LYPD6, LZTS1, MACROH2A2, MAF, MAGEA12, MAGEA3, MAGT1, MAL, MAMDC2, MAP10, MAP2, MAP3K1, MAP3K21, MAP3K9, MAP6, MAP7, MARCHF1, MARCHF10, MARK1, MATCAP2, MBNL2, MBTPS2, MCAM, MCF2L2, MCOLN2, ME3, MED12L, MEGF10, MELTF, MEST, MFAP3L, MFSD2A, MFSD6, MGAT4A, MGST2, MICAL3, MID1, MID2, MIER3, MIF4GD, MIPOL1, MKI67, MKNK1, MLC1, MLLT3, MMP15, MMP17, MOV10L1, MOXD1, MPZL3, MRPL33, MRPL36, MSI1, MSI2, MT1E, MT1F, MTAP, MTARC2, MTHFD2, MTUS1, MUC15, MX1, MX2, MYBL2, MYCL, MYEF2, MYLK2, MYO5B, MYO5C, MYORG, NAAA, NACC2, NANOS1, NAP1L2, NBEAL2, NDP, NDST4, NEBL, NECTIN1, NEDD9, NEFL, NES, NF2, NFE2L3, NFIB, NHSL1, NHSL3, NINL, NLGN4X, NMB, NMNAT3, NMU, NOG, NOXA1, NPAS3, NPDC1, NPNT, NPY1R, NR2E1, NRARP, NRCAM, NRIP1, NRP2, NRXN3, NSUN5, NSUN7, NT5DC3, NTM, NTN1, NTRK2, NTRK3, NUAK1, NUAK2, NUP210, NXN, NXPH2, OAS1, OAS2, OAS3, OCIAD2, OGDHL, OLFML2A, OPHN1, OPLAH, OSBPL10, OSBPL3, PADI2, PAK3, PALD1, PALLD, PANX2, PARD6A, PARD6B, PATJ, PAX3, PAX6, PAX7, PAX9, PBDC1, PCDH1, PCDH10, PCDH17, PCDH19, PCDH20, PCDHB12, PCED1B, PCSK5, PCYT1B, PDE4D, PDGFA, PDGFB, PDGFD, PDHA1, PDIK1L, PDK3, PDLIM3, PDP1, PDPN, PDZD2, PELI1, PELI2, PFKFB2, PGF, PGK1, PGM2L1, PGM5, PHEX, PHGDH, PHKA1, PIEZO2, PIK3AP1, PIK3C2B, PIPOX, PITPNM3, PITX1, PKN3, PKP2, PKP3, PLAA, PLAAT1, PLAAT3, PLAGL1, PLAT, PLAU, PLBD1, PLCE1, PLCH1, PLD5, PLD6, PLEKHA6, PLEKHA7, PLEKHB1, PLEKHF1, PLEKHG1, PLEKHG3, PLEKHS1, PLK2, PLPPR4, PLS1, PLXNA2, PM20D2, PMEPA1, PMP22, PNMA2, PNMA8A, PODXL2, POPDC1, POU3F2, POU3F3, POU3F4, PPARGC1A, PPFIA2, PPL, PPM1E, PPM1H, PPM1L, PPP1R14C, PPP1R26, PPP1R3G, PPP1R9A, PPP2R2B, PPTC7, PRDM1, PRDM16, PREP, PREX1, PRICKLE1, PRICKLE3, PRKAG2, PRKAR1B, PROX1, PRPS2, PRR15, PRRG4, PRSS23, PRSS35, PSAT1, PSMD5, PSTPIP2, PTCHD1, PTGFRN, PTHLH, PTPN4, PTPRB, PTPRE, PTPRF, PTPRJ, PTPRR, PTPRU, PTPRZ1, PYGB, PYROXD2, RAB11FIP4, RAB3IP, RAB42, RAB4A, RAET1L, RALGPS1, RAPGEF4, RAPGEF5, RARB, RASSF2, RASSF4, RASSF9, RBAK, RBM24, RBM38, RBM7, RCAN2, REEP1, REPS2, RETREG1, RFFL, RGCC, RGMA, RGS14, RGS16, RGS7, RGS8, RHBDD1, RHBDF2, RHOB, RHOJ, RHPN1, RHPN2, RIC3, RIMBP2, RIMKLA, RIPOR2, RNF135, RNF157, RNF207, RNF227, RORB, RPA2, RPRM, RPS6KL1, RRAGD, RRP1B, RSAD2, RTKN2, RTL1, RTL3, RTN4R, RTP4, RUNX1T1, RUNX3, S100A2, S100Z, SALL1, SAMD5, SCG2, SCN4B, SCN9A, SCNN1A, SDC3, SDHAF3, SDK1, SDR42E1, SEL1L3, SEMA3A, SEMA4D, SEMA6B, SEPTIN6, SERINC5, SERP2, SERPINA5, SERPINF1, SFMBT2, SFN, SFRP1, SFRP4, SFXN5, SGPP2, SH3BP4, SH3GLB2, SH3KBP1, SH3RF1, SH3RF2, SH3RF3, SHB, SHC3, SHROOM3, SHROOM4, SHTN1, SIM1, SKAP1, SKIDA1, SLAIN1, SLC12A7, SLC15A1, SLC15A3, SLC16A14, SLC16A4, SLC1A2, SLC1A4, SLC25A10, SLC25A18, SLC25A4, SLC2A1, SLC2A12, SLC2A8, SLC35F1, SLC37A1, SLC38A1, SLC38A3, SLC40A1, SLC43A3, SLC45A4, SLC4A11, SLC4A8, SLC7A11, SLC7A2, SLC7A5, SLC8A1, SLCO1B1, SLCO1B3, SLCO3A1, SLCO4A1, SLCO5A1, SLIT3, SLITRK6, SMC5, SMS, SNCAIP, SNX10, SORBS1, SORBS2, SORL1, SORT1, SOX11, SOX13, SOX2, SOX21, SOX3, SOX4, SOX5, SOX9, SP8, SP9, SPAAR, SPAG17, SPATA13, SPECC1, SPINT1, SPOCK1, SPP1, SPTBN2, SPTBN5, SRGAP3, STAC, STAG2, STAP2, STK32A, STK33, STOX2, STRBP, STX3, SULF2, SUSD1, SUSD2, SUSD5, SVIP, SYBU, SYNGR1, SYNGR2, SYNM, SYTL1, SYTL5, TACC2, TACR1, TAF9B, TBC1D8, TENM4, TENT5C, TEX15, TFAP2C, TFCP2L1, TGFB2, TGFB3, TGIF2, TGM5, THEM4, THSD4, TIAM1, TIAM2, TIMP4, TINAGL1, TLCD4, TLR4, TLR7, TLR8, TM4SF18, TMC7, TMCC2, TMCC3, TMEM117, TMEM132D, TMEM154, TMEM170B, TMEM178A, TMEM184A, TMEM200C, TMEM63C, TMPRSS2, TMPRSS3, TMSB4X, TMT1A, TMTC1, TNFAIP2, TNFRSF10A, TNFSF10, TNIK, TOM1L1, TOR4A, TOX, TOX3, TPD52, TPM2, TPPP3, TRIB3, TRIM14, TRIM2, TRPM3, TSHZ2, TSPAN13, TSPAN14, TSPAN15, TSPAN2, TSPAN9, TSTD1, TTC12, TTC19, TTC39A, TTC39B, TTYH3, TUBB2B, TUFT1, TXK, UACA, UCHL1, UCP2, UGT8, ULBP3, ULK2, UNC5C, UNC5D, USP18, VAT1L, VAV3, VLDLR, VPS37B, VSNL1, VWA5A, VWC2, VWDE, VXN, WFS1, WNK3, WNT9A, WT1, WWC1, WWC2, WWTR1, XAF1, XIAP, XK, XKRX, YIPF6, YY2, ZBTB8B, ZDHHC12, ZDHHC21, ZFAND4, ZFAND5, ZFP3, ZMAT4, ZNF140, ZNF239, ZNF257, ZNF302, ZNF365, ZNF423, ZNF43, ZNF470, ZNF483, ZNF488, ZNF525, ZNF536, ZNF570, ZNF582, ZNF585B, ZNF594, ZNF610, ZNF620, ZNF681, ZNF703, ZNF704, ZNF713, ZNF724, ZNF738, ZNF813, ZNF880, ZNF883, ZNRF2, ZXDB

Column: Table_1.xlsx-logfold_change_2-U87MG_U138MGXT98G_U251MG
Genes (389): ABCC9, ABHD14A, ABI3BP, ACP5, ACP7, ACTA2, ADAMTS1, ADAMTS6, ADAMTSL1, ADCY8, ADCYAP1R1, ADGRF4, ADORA1, ADTRP, AFF3, AJM1, ALK, ANGPTL4, ANKRD34A, ANKRD35, ANPEP, ANTXR2, AOX1, APCDD1L, APH1B, APLN, ARC, ARHGAP24, ARHGEF40, ARMCX2, ARSI, BAALC, BBOF1, BCL11B, BDKRB1, BDNF, BHLHE41, BMPER, C10orf90, C11orf21, C1orf54, C3AR1, C3orf18, C5AR2, C8orf88, CA11, CA12, CACNA1A, CALHM2, CAMK2A, CAPG, CAPN5, CAV1, CC2D2A, CCDC102B, CCDC85A, CCN3, CCR1, CD68, CD74, CD82, CDH13, CDKN1A, CEMIP, CFB, CFH, CHI3L1, CHI3L2, CHRDL1, CIITA, CLEC3B, CLIP3, CMKLR1, CNTNAP1, COL1A1, COL22A1, COL5A3, COPZ2, CPQ, CRELD1, CRYAB, CSF1R, CSF3, CSPG4, CTSB, CXCL2, CXCL8, CYRIA, CYTH4, DAGLA, DCN, DEPP1, DGKI, DIRAS1, DLC1, DMKN, DNAAF11, DNAAF3, DNAH6, DNAH7, DNAI3, DPP4, DUSP1, DUSP23, EBF1, EBF2, EDA2R, EDNRA, EGR1, ELAPOR2, ELFN1, EMILIN1, EMP1, ENPP1, ENPP2, EPAS1, EREG, FAM180A, FAM241A, FAP, FAR2, FBLN2, FBN1, FBXL13, FCRLA, FCRLB, FGF1, FGF7, FHAD1, FLVCR2, FN1, FOXD1, FOXL1, FPR1, FST, FZD8, GABRB1, GALNT15, GCSAML, GFPT2, GGT1, GLIS1, GPNMB, GPR68, GREM2, GRIA3, GRIK5, GRIN2A, H6PD, HAS1, HEPH, HGF, HLA-DRB1, HLA-DRB5, HMCN1, HMCN2, HMGA2, HSPB7, HTRA1, HYDIN, ICAM1, ICAM5, IGFBP1, IGFBP6, IL1B, IL1R2, IMMP2L, ITGA10, ITGA11, ITGA3, ITGA5, JAM2, KCND2, KCNJ15, KCNQ3, KCP, KCTD16, KIAA1549L, KIAA1755, KLF17, KLF8, KRT14, LAMA4, LAMC2, LMO7, LOX, LOXL1, LOXL3, LRP1, LRRC15, LRRC32, LRRC74B, LRRK2, LRRN4CL, LRRTM4, LUM, LY96, MAOA, MAP1A, MAPK10, MAPKAPK3, MARCHF4, MFAP4, MGLL, MICAL2, MMP14, MOK, MPP4, MRGPRF, MT2A, MTSS1, MYBPH, MYL9, MYO1D, NAB2, NAGS, NALF1, NAP1L3, NAT16, NFASC, NFKBIZ, NIPAL2, NLGN4Y, NLRP11, NLRP3, NME5, NMNAT2, NOTCH3, NOVA1, NRP1, NRXN2, NT5E, NUDT14, NUMB, ODAD3, OLFML3, OTOGL, PAG1, PALMD, PAPPA, PAQR5, PCDHA1, PCDHAC2, PCDHB5, PCDHB8, PCDHGA2, PCDHGA4, PCDHGC5, PCSK1, PDE2A, PDE4B, PDIA5, PDLIM1, PDZRN3, PECAM1, PFKFB4, PHLDA3, PINLYP, PIP5KL1, PITPNC1, PLAG1, PLCB1, PLEKHG4, PLPP3, PLPP7, PLPPR2, PLTP, PLXDC1, POU2F2, PPARG, PPFIA4, PPP2R5B, PRDM8, PRKG1, PROS1, PRR16, PRRT2, PRUNE2, PTGER2, PTGES, PTGS1, PTGS2, PTPN22, PTX3, PXYLP1, QNG1, RAB27B, RAB3B, RAB3D, RAET1E, RANBP3L, RAPGEF3, REEP2, RGS4, RIMS3, RIN1, RNASE4, RNF112, RNF128, RORA, ROS1, RRAS, S100A3, SAMD15, SASH1, SBSN, SCN2A, SCUBE3, SEMA4F, SERPINB7, SERPINB8, SERPINE1, SERPINE2, SETBP1, SGCD, SGIP1, SH3BGRL3, SHANK1, SIGLEC15, SLC12A6, SLC26A4, SLC2A5, SLC35E4, SLC52A3, SLC6A15, SMIM3, SMOC1, SMPD1, SNAP25, SNCA, SNED1, SNPH, SPAG4, SPEG, SPHK1, SPOCD1, SRPX2, SSC5D, ST8SIA5, STAB1, STX1B, STXBP6, SULT1C2, SUMF1, SYTL3, TAFA3, TAGLN, TBC1D8B, TBX18, TBXA2R, TCEAL7, TESPA1, TGFBR3, TGM2, THBS2, THBS3, THEMIS2, TIE1, TIMP1, TLX2, TMEFF2, TMEM119, TMEM158, TMEM233, TMEM26, TMEM260, TMEM273, TMEM98, TMPRSS15, TNFRSF10D, TNFRSF1B, TRABD2A, TRNP1, TRPC4, TSPAN10, TUBB6, VASH1, VCAN, VEPH1, VGF, VGLL3, VPS37D, VSTM4, ZBTB47, ZC3HAV1L, ZMAT3, ZNF215, ZNF385D, ZP1

Column: Table_1.xlsx-logfold_change_2-Unnamed_19
Genes (259): ABHD3, ACSS1, ADA, ADARB1, ADGRV1, ADRA1D, ALX4, AMOT, ANK3, ANKRD1, ANKRD33B, APCDD1, ARHGEF19, ARHGEF4, ASB9, AUTS2, BAMBI, BCAT1, BMP4, BST2, C16orf54, CA8, CABP4, CACNG4, CADM1, CCDC88C, CD24, CEMIP2, CHFR, CHST15, CLEC2B, CLSTN2, CMTM8, CNKSR3, CNN3, COL18A1, COL9A3, CPVL, CRACD, CRISPLD2, CSPG5, CTH, CTSH, CXCL10, CYP27A1, CYTL1, DAPK2, DHCR24, DHCR7, DMRTA1, DRD2, EBF4, EEPD1, EFHD1, EFNA1, EID3, EIF4E3, EPB41L5, EXOC6, EXPH5, FABP7, FADS2, FAXC, FBLN1, FGD4, FGFR3, FMNL1, FOCAD, FOXA1, FOXL2, FOXL2NB, FRAS1, FRMD4B, FRY, GABRB3, GABRE, GBP4, GBP5, GFRA1, GLDN, GMPR, GPM6B, GPRC5B, GRIK4, GSTM3, GYG2, H1-3, H4C1, H4C8, HDHD3, HES1, HMGCS1, HOXB9, HPSE, HUNK, IGFBP5, ITGB4, JAKMIP3, JMJD8, KCNK1, KIAA0319, KIAA1958, KLHDC7A, KLHL9, KRT18, KRT8, KRT81, L1CAM, LBR, LDLRAD4, LIMCH1, LINGO2, LLGL2, LRRC8B, LRRC8D, LRRK1, LYPD6B, LZTS1, MAP2, MAP3K1, MCAM, MCOLN2, MID2, MIPOL1, MLLT3, MOV10L1, MTAP, MTUS1, MUC15, MX1, MYB, MYLK4, NAAA, NANOS1, NECTIN1, NFE2L3, NINL, NKX6-1, NR2E1, NRARP, NRCAM, NSUN5, NUAK2, NXN, OPLAH, PADI2, PAK3, PALD1, PARD6B, PAWR, PAX7, PAX9, PCDH20, PDGFA, PDGFB, PDGFD, PDGFRL, PDLIM3, PDZD2, PDZD4, PELI2, PI15, PIPOX, PIR, PLEKHG1, PLS1, PLXNC1, PMEPA1, PNMA8A, PPM1E, PPM1H, PRDM16, PRKCQ, PRKX, PSAT1, RAB11FIP4, RAB42, RBM24, RBM38, REPS2, RGCC, RGS14, RHBDL3, RHPN1, RHPN2, RNF157, RNF17, RTP4, RUNX3, SDC3, SDK1, SEMA3A, SFN, SFRP1, SHISA2, SIM2, SLC12A7, SLC16A14, SLC16A4, SLC25A4, SLC2A12, SLC46A1, SLC46A3, SLC47A1, SLC7A11, SLC7A2, SLC7A5, SLCO5A1, SLITRK4, SOX11, SOX21, SOX3, SOX9, SP8, SP9, SPSB4, SPTBN2, ST6GAL1, ST6GALNAC2, STAP2, STOX1, STOX2, STRA6, SULF2, SUSD2, SUSD5, SYNGR1, TGFB2, TGIF2, TIAM2, TINAGL1, TLR4, TMEM184A, TMEM200C, TMEM37, TMEM52B, TNS3, TPM2, TRIB3, TTC6, UCHL1, VWDE, WT1, WWC1, WWC2, XAF1, ZNF140, ZNF239, ZNF43, ZNF470, ZNF488, ZNF525, ZNF594, ZNF681, ZNF730, ZNF737, ZNF738, ZNF880, ZNF883
